Paper: PMC7359361
Source: Rummagene, which extracts columns of genes from supplementary tables. Genes are given as human symbols even where the study used another organism, and not in the table's order.

Column: 41398_2020_Article_921.nxml--Gene_s
Caption: include changes in cortical development, synapse function, transcription and translation, chromatin modification, and microglial activation4**1**  ASD-associated genes affecting brain morphology and functionANK2HOXA1HOXA1 HOXB1PTENCHD8CNTNAP2METSLC6A4NRXN1OXTRCDH9 and CDH11RELNSLC25A12PRKCB1TAOK2MECP2SHANK3NL3AVPR1AMECP2ITGB3NL3CD38
Genes (17): ANK2, AVPR1A, CD38, CHD8, CNTNAP2, HOXA1, MECP2, MET, NRXN1, OXTR, PRKCB, PTEN, RELN, SHANK3, SLC25A12, SLC6A4, TAOK2
